Paper: PMC9888521
Gene lists read by software from the paper's tables and supplementary files (Rummagene). Names were converted to human gene symbols, whatever the organism studied; row order is not kept.

Column: i2590-017X-6-1-19.nxml--Unnamed_0
Caption: receptor variant III (EGFRvIII), IL-13 receptor subunit alpha 2 (IL13RA2), among others (Table 1). **Table 2**  Summary of the published clinical trials for CAR T-cell therapy in solid tumorsFRαCD171HER2GD2CAIXIL13Ra2MUC16PSMACEAEGFRv3CD133EGFRMesothelinClaudin18.2MUC1PSCAROR1NKG2DPD-L1Glypican-3
Genes (19): AFP, AXL, BSG, CA9, CD274, CD70, CEACAM5, DLL3, EGFR, ERBB2, FOLH1, HLA-G, KDR, KLRK1, MUC1, MUC16, PROM1, PSCA, ROR1

Column: i2590-017X-6-1-19.nxml--Unnamed_2
Genes (12): CA9, CD274, EGFR, ERBB2, FOLH1, KLRK1, L1CAM, MUC1, MUC16, PROM1, PSCA, ROR1
